Source: Rummagene, which extracts columns of genes from supplementary tables. Genes are given as human symbols even where the study used another organism, and not in the table's order.

Genes (5): CYP2E1, CYP2C9, CYP3A4, CYP1A2, CYP2D6
Column: dddt-12-057.nxml--Isoform
Caption: different concentrations of EPI in RLM and HLM. The half-maximal inhibitory concentration (IC50) values (**Table 6**)  IC50 values for EPI on CYP450 isoforms in liver microsomesRLMCYP1A2CYP2C9CYP2D6CYP2E1CYP3A4

Paper: PMC5749554
